Paper: PMC9579313
Source: Rummagene, which extracts columns of genes from supplementary tables. Genes are given as human symbols even where the study used another organism, and not in the table's order.

Column: DataSheet_1.docx-1-Specificity
Caption: was available. Details of the study recruitment, exclusion criteria and sampling are given in **Supplementary Figures 1**  Click here for additional data file
Genes (17): CD4 IL7R FAS CD8A NCAM1 ICOS CD38 CCR7 CCR3 CD27 VSIR LAG3 CD14 CD28 CCR5 CTLA4 TIGIT
